Paper: PMC8732356
Source: Rummagene, which extracts columns of genes from supplementary tables. Genes are given as human symbols even where the study used another organism, and not in the table's order.

Column: MOL2-16-69-s002.xlsx-Table_S3-Table_S3; MOL2-16-69-s002.xlsx-Table_S4-Table_S4; MOL2-16-69-s002.xlsx-Table_S4-Unnamed_7; MOL2-16-69-s002.xlsx-Table_S4-Unnamed_14; MOL2-16-69-s002.xlsx-Table_S4-Unnamed_21; and 5 more
Caption: differences in subtype distribution (P < 0.001) and IHC groups (P < 0.001) (Tables **S1**)  Table S1. Distribution of PAM50 subtypes and IHC groups across metastatic sites. Table S2. Distribution of PAM50 subtypes in each metastatic site according to IHC group. Table S3. Multiclass SAM of 771 genes between metastatic sites. Table S4. Unpaired SAM between each metastatic site and others. Table S5. Functional enrichment GO analyses of the up‐regulated genes in each metastatic site. Table S6. Multiclass SAM of 95 immune genes between metastatic sites. Table S7. Multiclass SAM of 95 immune genes between molecular subtypes. Table S8. Adjusted logistic regression analysis for 95 immune genes. Table S9. Univariate analysis to investigate the association of 771 individual genes and 9 signatures with OS. Table S10. Bivariate analysis (adjusted for PAM50) and multivariate analysis (adjusted for menopausal status, type of metastasis, number of metastatic sites, metastatic site of the biopsy, PAM50 subtype, number of lines of therapy) to investigate the association of 771 individual genes and 9 signatures with OS  Click here for additional data file
Genes (756): ABCA8, ABCF1, ACTR3B, ACVR1B, ACVR1C, ACVRL1, ADAM12, ADCY9, ADD1, ADM, AGR2, AGT, AGTR1, AKT3, ALDH1A1, ALDOA, ANGPT1, ANLN, ANXA9, APH1B, APOD, APOE, AR, AREG, ARID1A, ARNT2, ASPM, ASPN, ATAD2, ATM, ATOSA, ATP10B, AURKA, AURKB, AXIN1, AXIN2, B3GNT3, BAD, BAG1, BAIAP2L1, BAIAP3, BAMBI, BAX, BBC3, BBOX1, BCAS1, BCL11A, BCL2, BCL2A1, BCL2L1, BCL6B, BDNF, BIRC5, BLM, BLVRA, BMP2, BMP4, BMP5, BMP6, BMP7, BMP8A, BMPR1A, BMPR1B, BMPR2, BNC2, BNIP3, BORCS7, BRCA1, BRCA2, BTG2, CA12, CACNA1D, CACNA1H, CACNA2D1, CACNA2D3, CACNG1, CACNG4, CACNG6, CALML5, CAMK2B, CAV1, CBLC, CCL2, CCL21, CCL3L1, CCL4, CCL5, CCL7, CCL8, CCNA1, CCNA2, CCNB1, CCND1, CCND2, CCNE1, CCNE2, CCR1, CCR2, CCR5, CD163, CD19, CD1E, CD24, CD27, CD274, CD276, CD34, CD36, CD44, CD68, CD84, CD8A, CD8B, CDC14A, CDC14B, CDC20, CDC25A, CDC25B, CDC25C, CDC6, CDC7, CDCA5, CDCA7L, CDCA8, CDH1, CDH2, CDH3, CDH5, CDK1, CDK4, CDK6, CDKN1A, CDKN1B, CDKN1C, CDKN2A, CDKN2B, CDKN2C, CDKN2D, CDKN3, CEACAM5, CEACAM6, CENPF, CEP55, CETN2, CFD, CHAD, CHEK2, CHI3L1, CHIT1, CHRNA5, CKB, CKMT1A, CKS1B, CLDN1, CLDN3, CLDN4, CLDN7, CLEC14A, CLEC5A, CMKLR1, CNTFR, COL11A1, COL27A1, COL2A1, COL4A6, COL6A3, COL7A1, COL9A3, COLEC12, COMP, CPA3, CREBBP, CRYAB, CSF3R, CTSW, CXADR, CXCL10, CXCL12, CXCL13, CXCL5, CXCL8, CXCL9, CXCR6, CXXC5, CYBB, CYP4F3, DCN, DDB2, DDR2, DDX39A, DEPDC1, DHRS2, DIPK2B, DKK1, DKK2, DLGAP5, DLL1, DLL3, DLL4, DNAJC12, DPT, DSC2, DTX1, DTX3, DTX4, DUSP4, DUSP6, E2F1, E2F5, ECM2, EDN1, EDNRB, EFNA3, EFNA5, EGF, EGFR, EGLN2, EGLN3, EIF2AK3, EIF3B, EIF4E2, EIF4EBP1, ELF3, ELK3, ELOVL2, EMCN, ENO1, ENPP2, EP300, EPAS1, ERBB2, ERBB4, ERCC1, EREG, ESPL1, ESR1, ETV4, ETV7, EXO1, EYA1, EYA2, EYA4, F3, FAM124B, FANCF, FAP, FBN1, FGF1, FGF10, FGF12, FGF13, FGF18, FGF2, FGF7, FGF9, FGFR2, FGFR3, FGFR4, FGL2, FHL1, FLI1, FLNC, FLRT3, FLT3, FNBP1, FOS, FOSL1, FOXA1, FOXC1, FOXC2, FOXM1, FOXP3, FREM2, FST, FSTL1, FSTL3, FUT3, FXYD3, FZD10, FZD7, FZD8, FZD9, G6PD, GABRP, GADD45A, GADD45B, GADD45G, GAS1, GASK1B, GATA3, GATA4, GDF15, GDF5, GGH, GHR, GJB2, GLI3, GNG4, GNLY, GPC4, GPR160, GPX3, GRB2, GRB7, GREM1, GRIA3, GRIN1, GRIN2A, GSK3B, GTF2H2, GUSB, GZMA, GZMB, GZMH, GZMM, H1-2, H2BC26, H2BC9, H3C10, HAPLN1, HAS1, HBB, HDAC1, HDAC10, HDAC11, HDAC2, HDAC5, HDAC6, HDC, HEG1, HELLS, HEMK1, HES1, HGF, HIF1A, HK2, HMGA1, HNF1A, HOXA5, HOXA7, HOXA9, HOXB13, HOXB3, HSPA2, IBSP, ICAM1, ID1, ID2, ID4, IDO1, IFT140, IGF1, IGF1R, IKZF3, IL10RA, IL11RA, IL12RB2, IL13RA1, IL1B, IL1R2, IL1RN, IL20RA, IL20RB, IL22RA2, IL24, IL2RA, IL2RB, IL3RA, IL4R, IL6, IL6R, IL7R, INHBA, INHBB, IRF6, IRX1, ISG15, ISM1, ITGA6, ITGAV, ITGB1, ITGB3, ITGB6, ITPR1, JAG1, JAG2, JAK1, JAK2, JAK3, JAM2, JCAD, JUN, KAT2B, KCNB1, KDR, KIAA0040, KIF11, KIF14, KIF23, KIF2C, KIFC1, KIT, KLRK1, KRT14, KRT17, KRT5, KRT6B, KRT7, LAD1, LAG3, LAMA3, LAMB3, LAMC2, LEF1, LEFTY2, LEMD1, LEP, LEPR, LFNG, LIF, LIFR, LPL, LRP2, LRRC32, LTB, LTBP1, MAD2L1, MAF, MAML2, MAP2K4, MAP3K12, MAPK1, MAPK10, MAPK3, MAPK8IP2, MAPT, MARCO, MCM2, MCM3, MDM2, MED1, MELK, MEOX2, MET, MFNG, MIA, MIS18A, MKI67, MLH1, MLLT3, MLPH, MME, MMP11, MMP14, MMP3, MMP7, MMP9, MMRN2, MRE11, MS4A2, MSR1, MT1G, MTOR, MUC1, MUS81, MYBL2, MYC, MYCN, MYCT1, NASP, NAT1, NCAM1, NCAPH2, NDC80, NDP, NEIL1, NEIL2, NEIL3, NEO1, NETO2, NFATC1, NFKBIZ, NGFR, NKG7, NOD2, NOTCH1, NOTCH2, NOTCH3, NPEPPS, NPR1, NR4A1, NR4A3, NRCAM, NRDE2, NRXN1, NRXN3, NSD1, NSD3, NTRK2, NUDT1, NUF2, NUMBL, NUPR1, OAS3, OAZ1, OCLN, OGN, OLFML2B, ORC6, PALB2, PALMD, PARP1, PARP2, PARP4, PAX5, PAX8, PBX3, PCK1, PCNA, PDCD1, PDCD1LG2, PDE9A, PDGFB, PDGFRA, PDGFRB, PDK4, PECAM1, PFDN2, PGK1, PGR, PHGDH, PIK3CA, PIK3CD, PIK3CG, PIK3R1, PIK3R2, PIK3R3, PIK3R5, PIM1, PIP, PKMYT1, PLA1A, PLA2G2A, PLA2G3, PLA2G4A, PLA2G4F, PLAAT4, PLAT, PLCB1, PLCB4, PLCE1, PLD1, PMS2, POLD1, POLQ, POLR2A, POPDC3, PPARG, PPARGC1A, PPP2CB, PPP2R1A, PPP2R2C, PRC1, PREP, PRF1, PRKAA2, PRKACA, PRKACB, PRKCA, PRKCB, PRKDC, PRKX, PRLR, PROM1, PSAT1, PSMB10, PSMB7, PSMB9, PTCH1, PTEN, PTGDS, PTGER3, PTGS2, PTTG1, PUM1, PYCARD, RAC2, RAC3, RAD51, RAD51C, RAD52, RAD54L, RASAL1, RASGRF1, RASGRF2, RASGRP1, RB1, RBL1, RBL2, RBX1, RELN, RFC4, RNASE2, RNF103, ROBO4, ROCK1, ROCK2, RORA, RORB, RPS6KA5, RPS6KB1, RPS6KB2, RRM2, RUNX3, S100A14, S100A7, S1PR1, SACK1D, SCARA5, SCUBE2, SDHA, SELE, SERBP1, SERPINB5, SERPINH1, SFN, SFRP1, SFRP2, SFRP4, SHC2, SHC4, SHE, SHMT2, SIDT1, SIGIRR, SIX1, SKA3, SKP1, SKP2, SLC2A1, SLC39A6, SLC44A4, SLPI, SMAD1, SMAD3, SMAD4, SMAD5, SMC1B, SMO, SMURF2, SNAI1, SNAI2, SOCS1, SOCS2, SOCS3, SOX10, SOX17, SOX2, SOX9, SP1, SPC25, SPDEF, SPN, SPP1, SPRY1, SPRY2, SPRY4, SRPX, ST6GALNAC2, STAT1, STC1, STK11IP, SUV39H2, SYTL4, TAP1, TAP2, TAPBP, TBC1D10B, TBC1D9, TBP, TBX1, TCEAL1, TCF4, TCF7L1, TEK, TFDP1, TFF1, TFF3, TFRC, TGFB1, TGFB2, TGFB3, TGFBR2, THBS1, THBS2, THBS4, THY1, TIE1, TIGIT, TIMP4, TLE3, TLR4, TLX1, TMEM45B, TMPRSS2, TMPRSS4, TNF, TNFAIP6, TNFSF10, TNKS, TNKS2, TNN, TOP2A, TP53, TPSAB1, TRIP13, TSPAN1, TSPAN7, TTK, TTYH1, TUBA4A, TWIST1, TWIST2, TYK2, TYMP, TYMS, UBB, UBE2C, UBE2T, VCAN, VEGFA, VEGFD, VIM, VIT, WDR77, WEE1, WIF1, WNT10A, WNT11, WNT2, WNT4, WNT5A, WNT5B, WNT6, WNT7B, WRN, WT1, XRCC2, XRCC3, ZBTB16, ZEB1, ZEB2, ZFPM2, ZFYVE9, ZIC2, ZNF205

Column: MOL2-16-69-s002.xlsx-Table_S6-Table_S6; MOL2-16-69-s002.xlsx-Table_S7-Table_S7
Genes (82): APOE, CCL2, CCL21, CCL3L1, CCL4, CCL5, CCL7, CCL8, CCR1, CCR2, CCR5, CD1E, CD27, CD274, CD276, CD8A, CHIT1, CLEC5A, CMKLR1, COLEC12, CSF3R, CXCL10, CXCL12, CXCL13, CXCL5, CXCL8, CXCL9, CXCR6, CYBB, FOXP3, GZMA, GZMB, GZMH, GZMM, IDO1, IL10RA, IL11RA, IL12RB2, IL13RA1, IL1B, IL1R2, IL1RN, IL20RA, IL20RB, IL22RA2, IL24, IL2RA, IL2RB, IL3RA, IL4R, IL6, IL6R, IL7R, JAK1, JAK2, JAK3, LAG3, LTB, MARCO, MSR1, NKG7, NOD2, OAS3, PDCD1, PDCD1LG2, PSMB10, PSMB7, PSMB9, PTGS2, SIGIRR, SPN, SPP1, STAT1, TAP1, TAP2, TAPBP, THBS1, TIGIT, TNFSF10, TYK2, VEGFA, ZNF205

Column: MOL2-16-69-s002.xlsx-Table_S8-Table_S8
Genes (67): APOE, CCL2, CCL21, CCL3L1, CCL4, CCL5, CCR1, CCR2, CCR5, CD1E, CD27, CD274, CD276, CD8A, CHIT1, CLEC5A, COLEC12, CSF3R, CXCL10, CXCL12, CXCL13, CXCL5, CXCL8, CXCL9, CYBB, FOXP3, GZMA, GZMB, GZMM, IDO1, IL10RA, IL11RA, IL1B, IL1R2, IL1RN, IL20RA, IL20RB, IL22RA2, IL2RA, IL2RB, IL3RA, IL4R, IL6, IL6R, IL7R, JAK2, JAK3, LAG3, LTB, MARCO, NKG7, PDCD1, PDCD1LG2, PSMB7, PSMB9, PTGS2, SPN, SPP1, STAT1, TAP1, TAP2, THBS1, TIGIT, TNFSF10, TYK2, VEGFA, ZNF205

Column: MOL2-16-69-s002.xlsx-Table_S10-Table_S10
Genes (75): ADCY9, ADD1, AGR2, ANLN, ANXA9, APH1B, AR, ARNT2, ATOSA, BCL11A, BCL2, CA12, CACNA1D, CCNE1, CDCA5, CHAD, CHRNA5, CRYAB, CXXC5, E2F1, EGFR, ENO1, ERBB4, ESR1, FOXA1, FOXC1, FZD9, GABRP, GATA3, GLI3, GPR160, GSK3B, HDAC10, HDAC11, HEMK1, IFT140, IL12RB2, KIAA0040, KIF2C, KRT17, KRT5, LRP2, MAPT, MIA, MLPH, MMP7, MYBL2, NAT1, NEIL1, PDCD1, PGR, PLAAT4, PRLR, PSAT1, RAD52, RNF103, SACK1D, SCUBE2, SERPINB5, SIDT1, SIGIRR, SKP1, SLC39A6, SLC44A4, SMAD3, SOX10, SP1, SPDEF, SUV39H2, TBC1D9, TFF1, TFF3, TLE3, TNKS2, TSPAN1
